Paper: PMC3096591
Source: Rummagene, which extracts columns of genes from supplementary tables. Genes are given as human symbols even where the study used another organism, and not in the table's order.

Column: pntd.0001028.s007.pdf-0-CTNNBL1
Caption: to apoptosis, including apoptosis, anti-apoptosis, the induction of apoptosis and the regulation of apoptosis (**Table S5**)  Apoptosis-related genes in O. tsutsugamushi-stimulated monocytes.(PDF)  Click here for additional data file
Genes (18): DRAM1 EIF2AK2 FAS IER3 IL19 IL1A IL1B JAK2 LITAF NFKB1 OSM PHLDA2 PPP1R15A RIPK1 STK3 TIA1 TNF TNFAIP3

Column: pntd.0001028.s007.pdf-2-TNFRSF10A
Genes (9): ANXA1 CFLAR TNFRSF10D TNFRSF18 TNFSF10 TNFSF15 TNFSF9 UBE2Z XIAP

Column: pntd.0001028.s007.pdf-4-CFLAR
Genes (9): IER3 IFI6 IL1A NFKB1 RELA SERPINB2 SOCS3 SPHK1 TNF

Column: pntd.0001028.s007.pdf-5-TNFAIP3
Genes (23): AIFM2 BAK1 BCL2L14 BTG1 CASP10 CD70 CFLAR FAS IFIH1 IFNB1 IL19 INHBA MX1 PLAGL1 PMAIP1 PML TIA1 TLR2 TNFRSF10A TNFRSF10D TNFRSF18 TNFRSF9 TNFSF10

Column: pntd.0001028.s005.pdf-0-Gene
Caption: We next focused on the genes involved in the immune response (**Table S3**)  Modulated genes in the “immune response” GO term.(PDF)  Click here for additional data file
Genes (40): ADA AIM2 AQP9 CCL1 CCL20 CCL3 CCL4 CCL7 CCL8 CD274 CD40 CD70 CD80 CLEC4D CLEC4E CSF2 CSF3 CXCL1 CXCL10 CXCL11 CXCL13 CXCL14 CXCL2 CXCL3 CXCL5 EIF2AK2 FAS GBP1 GBP3 GBP5 GBP7 GEM GTPBP1 IFI27 IFI35 IFI6 IFIT1 IFIT2 IFIT3 IFIT5

Column: pntd.0001028.s005.pdf-1-IFITM1
Caption: We next focused on the genes involved in the immune response (**Table S3**)  Modulated genes in the “immune response” GO term.(PDF)  Click here for additional data file
Genes (5): IFITM2 IFITM3 IL15 IL18 IL19

Column: pntd.0001028.s005.pdf-2-IL1A
Caption: We next focused on the genes involved in the immune response (**Table S3**)  Modulated genes in the “immune response” GO term.(PDF)  Click here for additional data file
Genes (44): CCR2 CD14 CD22 CIITA CLEC10A CLEC4A CRTAM CXCL8 HAMP HLA-DMB IDO1 IL16 IL1B IL1RN IL23A IL36G IL36RN IL6 IL7R IRF2 IRF7 ISG15 MICB MX1 MX2 NOTCH1 OAS1 OAS2 OAS3 OASL OSM RGS1 RNF125 SEMA3C SIT1 TAP1 TCF7 TNFRSF4 TNFRSF9 TNFSF10 TNFSF11 TNFSF15 TNFSF9 TRIM22

Column: pntd.0001028.pdf-0-Gene_symbol
Genes (31): APOBEC3G CCL4 CCL8 EIF2AK2 IFI16 IFI35 IFI44 IFIH1 IFNA4 IFNA5 IFNA6 IFNA8 IFNB1 IFNG IFNL1 IFNLR1 IL23A IRF7 ISG15 ISG20 MX1 MX2 OAS1 PLSCR1 RELA RIGI STAT2 TBK1 TNF TRIM22 TRIM5

Column: pntd.0001028.s006.pdf-1-CXCL10
Caption: We selected 32 and 28 genes representative of the M1 and M2 profiles, respectively (**Table S4**)  M1 and M2 genes in O. tsutsugamushi-stimulated monocytes.(PDF)  Click here for additional data file
Genes (12): CXCL11 CXCL16 IL12A IL12B IL15 IL1A IL1B IL23A IL6 NAMPT TNF TNFSF10

Column: pntd.0001028.s006.pdf-2-TGFBR2
Caption: We selected 32 and 28 genes representative of the M1 and M2 profiles, respectively (**Table S4**)  M1 and M2 genes in O. tsutsugamushi-stimulated monocytes.(PDF)  Click here for additional data file
Genes (7): CCL1 CCL13 CCL17 CCL18 CCL22 CCL23 CCL24
